Paper: PMC11668632
Gene lists read by software from the paper's tables and supplementary files (Rummagene). Names were converted to human gene symbols, whatever the organism studied; row order is not kept.

Column: DataSheet1.docx-1-mRNA
Genes (10): CCR1, CXCL10, CXCL14, HLA-DQA1, HSPA2, LTBP2, NPPA, NPR3, OGN, PTN

Column: DataSheet1.docx-3-Protein
Genes (10): A2M, ABI3BP, APOA4, APOE, COL14A1, EMILIN1, LTBP2, LTBP4, POSTN, PTN
